Gene lists read by software from the paper's tables and supplementary files (Rummagene). Names were converted to human gene symbols, whatever the organism studied; row order is not kept.

Genes (5): COMT, CYP2C19, GRIN3A, GRIN3B, TPH2
Column: jpm-11-00259.nxml--Unnamed_2; jpm-11-00259.nxml--Gene; jpm-11-00259.nxml--Unnamed_0
Caption: questionnaire scores, urges for heroin, and ability to overcome heroin use (p < 0.001; **Table 4**)  Significant associations—combined effect of multiple genes in the different genetic modes. * Genetic risk alleles were generated from five significant variantsGeneGRIN3BGRIN3ACYP2C19TPH2COMTCombined effects

Paper: PMC8066654
